Source: Rummagene, which extracts columns of genes from supplementary tables. Genes are given as human symbols even where the study used another organism, and not in the table's order.

Genes (74): ALDH1L2, ALOX5AP, AMPD1, APLP2, ARHGAP17, B4GALT1, BNIP3, CCL2, CCL3, CCR7, CD69, CYRIA, DCLK1, DEK, DMXL2, DOCK10, EGR1, ELOVL6, FCGR2B, FCGR2C, FRZB, GBP4, GPR18, GPRC5D, GTSF1, HMGCS1, ID2, ID3, IFI6, JUNB, KIT, LAPTM5, LAX1, LRIG1, MAP3K1, MAP3K5, MLC1, MTARC2, MYOF, NCKAP1L, OGFRL1, PDE3B, PDE7A, PDK1, PEG10, PITPNC1, PLK2, PLOD1, PLPP5, PLS3, POU2AF1, PRKCB, PRKCH, PSAT1, RASSF2, RGS1, RIPOR2, SEC24A, SEC24D, SETBP1, SLAMF7, SLC2A5, SLC31A1, SLC7A5, SORL1, SOX2, SP100, SQLE, THBS1, TMEM39A, TRAF3IP3, TSPAN13, TXNDC11, XBP1
Column: oncotarget-07-6809-s004.xlsx-Differentially_regulated_genes-Unnamed_4
Caption: compared with UNC2400, of which 72 genes were upregulated and 42 genes were downregulated (**Table S8**)

Genes (357): AARD, ABCG5, ABCG8, ABHD12B, ACSBG1, ACTL6B, ACVRL1, ADAMTSL2, ADCY8, ADCYAP1R1, ADRA1A, ALDH1A2, ALOX12B, ALOX15B, AMZ1, ANKRD60, APCDD1L, AQP2, ARHGEF15, ASCL4, ASIC4, ASTN1, ATP1A2, ATP1A4, B4GALNT2, BHMT, BMP7, BNC1, BPI, BTNL9, C1QL2, C1QTNF1, C2orf78, C6orf15, CA10, CA4, CA6, CADM3, CALB2, CAMK2A, CAPN11, CAPN13, CCDC27, CCDC33, CCIN, CD300LG, CDX1, CEACAM5, CEACAM6, CFAP144, CFAP45, CHAT, CHRNA2, CHRNA3, CIB4, CIMIP1, CIMIP4, CLEC4F, CNGA3, CNGB1, CNTN2, COL13A1, COL15A1, COL17A1, COL6A3, CPLX3, CPLX4, CRCT1, CRYAB, CRYBG2, CRYGN, CXCR1, CYGB, CYP11B2, CYP1A2, CYP24A1, DCST1, DEFB126, DEFB136, DIPK1C, DNAH17, DNMT3L, DNTT, DRAXIN, DRGX, DSCAM, EDN3, ELF5, ELN, EMX2, ENPP7, EPO, EVA1A, FADS6, FAM3B, FAT2, FCAMR, FETUB, FGD5, FGF1, FGF17, FGF3, FGF4, FGFR2, FOXE3, FRMD4A, FRRS1L, GCKR, GIP, GJA5, GJB3, GJC3, GLDN, GOLT1A, GOT1L1, GPA33, GPR26, GPR37L1, GRIK3, GRIN2C, GSC2, GSG1L, GUCA1A, HABP2, HCN4, HEPACAM, HHATL, HIF3A, HLA-DQA2, HLA-G, HOXC12, HOXC13, HOXD9, HRG, HS3ST2, HS3ST3A1, HTR3A, HTR3B, IGFBP1, IGFL3, IL16, IL17F, IL20, IL24, IL2RA, IP6K3, IRAG1, JPH2, JPH3, KANK4, KAZN, KCNE1, KCNIP1, KCNJ6, KCNK17, KCNK3, KISS1, KNCN, KRT19, KRT222, KRT23, KRT26, KRT27, KRT3, KRT32, KRT7, KRT71, KRT73, KRT74, KRT75, KRT76, KRT83, KRT84, KRT85, KRT86, KRT9, KRTAP5-1, KRTAP5-10, KRTAP5-5, LAMB3, LAMC2, LCNL1, LGI1, LHX3, LILRB5, LOXHD1, LRRC52, LY6K, MAEL, MALL, MARCHF10, MAS1, MASP1, MDFI, MEDAG, MEOX1, MLPH, MLXIPL, MOG, MOGAT3, MORN5, MOS, MOV10L1, MPPED1, MS4A13, MT1B, MT1G, MT3, MUC17, MYBPH, MYL10, MYO7B, MYOD1, MYOG, MYOM3, NAT16, NCR2, NEFH, NEUROG1, NGF, NOS2, NPFFR1, NPPB, NPVF, NTSR1, NXPH2, OLFM1, OPALIN, OPRD1, OR2S2, OTOP2, OTOP3, OTUD7A, P2RX2, PADI3, PALM2AKAP2, PAMR1, PAPPA2, PAX4, PAX7, PCK1, PCSK9, PDYN, PEBP4, PGLYRP4, PHOX2B, PHYHIP, PKD2L1, PKP1, PLA2G4D, PLA2G5, PLAC9, PLIN1, PNPLA1, PPP1R1B, PRAC1, PRELP, PRIMA1, PRMT8, PROK1, PTGES, PTH2R, PTPRN, PYY, RAET1L, RAMP1, RASGRF1, RD3, REC114, REG4, RGS22, RGS4, RHCG, RNF222, RNF43, ROPN1, RSPO1, RTP1, RYR3, SACK1F, SACS, SALL1, SALL3, SBSPON, SCARA5, SCGB1D1, SCN4B, SEC14L3, SEC14L4, SERPINE1, SEZ6, SEZ6L2, SFTPC, SHISAL1, SLAMF9, SLC16A12, SLC18A2, SLC1A2, SLC25A52, SLC30A2, SLC5A1, SLC5A4, SLC6A3, SLC6A7, SLC8A2, SOST, SOX17, SPATA3, SPATS1, SPOCD1, SPOCK1, SRL, SST, ST6GALNAC1, STMN4, SVOPL, SYN3, SYT2, TAFA4, TBKBP1, TCN1, TGM7, THSD4, THY1, TINAGL1, TLCD3B, TMEM190, TMEM202, TMEM40, TMEM92, TMPRSS13, TMPRSS2, TMPRSS6, TNFRSF8, TNNI1, TNNT2, TNR, TNS4, TNXB, TREML4, TRIM40, TRIM54, TRIM63, TRPM8, TRPV4, TULP1, UNC93A, UNCX, URAD, USH1C, VIPR2, VWA2, VWA5B1, VWF, ZNF385C, ZNF541, ZNF831
Column: oncotarget-07-6809-s003.xlsx-Sheet1-Unique_MM_H3H27me3_and_bivalent_targets_used_for_oncomine
Caption: 374 genes enriched for H3K27me3 only, which are common and unique to MM patients (**Table S7**)

Genes (246): ABCG4, ABTB2, ADAMTS10, ADGRB2, ALDH1A3, ALX4, ANKRD30BL, ANKRD33B, ANKRD35, ARHGEF3, ARID3C, ASAP2, ASIC1, ATOH8, B3GAT2, BACE1, BAHCC1, BDNF, BHLHE22, BMAL2, BMI1, BMPR1B, BTG4, C2orf72, CA14, CACNA1C, CBR3, CCDC170, CCNO, CDCP1, CHN2, CNR1, COXFA4L2, CYS1, DCHS1, DHX32, DLGAP3, DLL1, DLL3, DLL4, DLX1, DLX2, DLX5, DMRT2, DNAI3, DOK1, DST, DUSP4, DYSF, EDARADD, EFNA1, EFR3B, ELOVL2, EPAS1, EPOP, ERICH5, EYA4, FAM110D, FAM131B, FAM149A, FAM20A, FAM81A, FANK1, FEZ1, FGF8, FGFR1, FGR, FHDC1, FJX1, FOXC1, FOXD3, FOXL2NB, FOXP4, FOXQ1, FRAS1, FSTL1, GAD1, GATA3, GIPC2, GJC1, GNAQ, GNG12, GNG4, GPR27, GRM8, GXYLT2, HAND2, HEG1, HES1, HEY1, HIVEP3, HJV, HLX, HMGA2, HMX3, HOMER1, HOXA11, HOXA4, HOXA9, HOXB4, HOXB8, HOXC9, HSD11B2, HUNK, ID2, IGF2BP2, IGF2BP3, IGFBP3, ILDR2, INSM1, IRAK3, ISL2, ITGA9, KCNQ3, KIAA1614, KIF26B, KIRREL1, KLHL35, LAG3, LBX2, LHX2, LHX4, LMNA, LMO2, LMOD1, LRP4, LRRC73, LST1, MACF1, MEIS1, METTL26, MGLL, MPPED2, MSC, MTCL1, MUC3A, MYCL, MYO1E, NBPF15, NECTIN1, NECTIN2, NEURL1, NEUROD1, NEUROG2, NKAIN2, NKX3-2, NOG, NR2F1, NR5A2, NRP1, NRP2, NTRK1, NXPH4, OCA2, OLIG1, ONECUT1, OSR1, OTX1, PAQR9, PAX6, PCDH8, PCOLCE2, PCP4L1, PDE4A, PDE4DIP, PDE8B, PDGFRA, PGBD5, PHACTR2, PKNOX2, PLEKHO1, PODXL, POU3F2, PPEF2, PPM1E, PRICKLE4, PSD, PTH1R, PTMS, PTPRU, RAB34, RASGRF2, RASSF5, RBM20, RBPMS, RBPMS2, REEP1, RFTN1, RGS10, RIPOR2, RNF152, RNF220, RSRC1, RTBDN, RUNX2, SATB1, SATB2, SCHIP1, SEC22B, SEMA5B, SEMA7A, SENP5, SERPINE2, SGMS2, SGPP2, SHISA8, SHMT2, SHOX2, SKAP1, SLC22A23, SMAD1, SMAD6, SMAD9, SMARCD3, SNX16, SOBP, SORL1, SOWAHA, SOX2, SP5, SP9, SPAG6, SPATA20, SPTSSB, STUM, TBR1, TCF21, TFAP2A, THBS3, THRB, TMEFF2, TMEM108, TMEM151B, TNIK, TOX, TSLP, TUBB6, TWIST1, UNC45B, UST, VANGL1, VANGL2, VGLL2, WNT10A, ZFHX4, ZIC1
Column: oncotarget-07-6809-s003.xlsx-Sheet1-Unnamed_1
Caption: 374 genes enriched for H3K27me3 only, which are common and unique to MM patients (**Table S7**)

Genes (1129): AARD, ABCC3, ABCC8, ABCG1, ABCG5, ABCG8, ABHD12B, ABLIM3, ABTB2, ABTB3, ACAN, ACKR1, ACOXL, ACSBG1, ACTA2, ACTC1, ACTL6B, ACTN2, ACVRL1, ADAMTS8, ADAMTSL2, ADCY5, ADCY8, ADCYAP1R1, ADGRA2, ADGRG1, ADORA1, ADRA1A, ADRA1B, AFAP1L1, AHSG, AIM2, AKAP12, AKR1B15, ALDH1A2, ALDH1A3, ALOX12B, ALOX15B, ALOXE3, ALPL, ALX4, AMZ1, ANK1, ANKRD22, ANKRD60, ANO1, ANO2, ANTXR1, APCDD1L, APOD, AQP2, AQP5, AQP6, ARAP3, ARHGEF15, ARHGEF4, ARID3C, ARRB1, ASAP2, ASCL1, ASCL2, ASCL4, ASIC1, ASIC2, ASIC4, ASTN1, ATF3, ATOH8, ATP1A2, ATP1A4, ATP1B2, ATP2B2, ATP8A2, AXL, B3GNT6, B4GALNT2, B4GALNT3, BARHL1, BARHL2, BATF3, BCAN, BDNF, BEST2, BHLHA9, BHMT, BMP7, BNC1, BNIP5, BPI, BPIFC, BRSK2, BSND, BSX, BTNL9, C1QL1, C1QL2, C1QTNF1, C1QTNF2, C1QTNF5, C2CD4B, C2orf72, C2orf78, C3, C6orf15, C9orf50, CA10, CA12, CA14, CA4, CA6, CA7, CABP1, CACNA1B, CACNA1C, CACNA1D, CACNA1E, CACNA1G, CACNA1S, CACNA2D2, CACNA2D3, CACNA2D4, CACNG2, CACNG7, CADM3, CALB2, CALY, CAMK1G, CAMK2A, CAMK2B, CAMK2N1, CAPN11, CAPN13, CAPN8, CAPN9, CARD10, CASR, CBLN1, CBX2, CCBE1, CCDC27, CCDC33, CCDC40, CCIN, CCK, CCKBR, CCNJL, CD300E, CD300LB, CD300LG, CD34, CD3E, CD6, CD83, CDH22, CDH23, CDK5R2, CDO1, CDX1, CEACAM5, CEACAM6, CELF3, CELF5, CFAP100, CFAP144, CFAP43, CFAP45, CFAP65, CFAP74, CFAP77, CGNL1, CH25H, CHAT, CHD3, CHI3L1, CHIT1, CHN2, CHRDL2, CHRM1, CHRNA2, CHRNA3, CHRNB2, CHST1, CIB4, CIMIP1, CIMIP2C, CIMIP4, CLDN11, CLEC4F, CLIC6, CLPS, CLPSL1, CLU, CNGA3, CNGB1, CNIH3, CNPY1, CNTFR, CNTN2, COL11A2, COL13A1, COL15A1, COL16A1, COL17A1, COL1A1, COL25A1, COL2A1, COL6A3, COL6A6, CORO2B, CPEB1, CPLX1, CPLX2, CPLX3, CPLX4, CPNE4, CPNE5, CPVL, CPXM2, CR1, CRABP1, CRABP2, CRB2, CRCT1, CREB3L1, CREB5, CRHR1, CRHR2, CRLF1, CRTAC1, CRYAB, CRYBA2, CRYBG2, CRYGN, CSMD2, CUEDC1, CUX2, CXCL14, CXCR1, CXCR5, CYGB, CYP11A1, CYP11B2, CYP1A2, CYP24A1, CYTH3, DAB2IP, DACT3, DAGLA, DBX1, DCHS1, DCST1, DDX25, DEFB126, DEFB136, DENND2A, DEPDC7, DIPK1C, DISP3, DKK3, DLGAP3, DLL1, DLX1, DLX3, DLX4, DLX5, DLX6, DMRT1, DMRT3, DNAH10, DNAH17, DNAH2, DNAI2, DNAJB8, DNAJC5G, DNER, DNMT3L, DNTT, DOK5, DPYSL2, DPYSL5, DRAXIN, DRC5, DRD2, DRGX, DSCAM, DSCAML1, DSP, DUOX1, DUOX2, DUOXA1, DUOXA2, DUSP15, EBF1, EBF2, EBF3, EBF4, ECE2, EDN3, EFCC1, EFNB3, EFR3B, EGFLAM, EGR4, EHHADH, ELAPOR1, ELF5, ELN, ELOVL2, EMX1, EMX2, EN1, EN2, ENPP7, EPHA10, EPHA8, EPHB2, EPN3, EPO, EPOP, EPS8L3, ERBB3, ESRRB, ETNK2, EVA1A, EVX1, EVX2, FADS6, FAM110D, FAM131B, FAM163A, FAM178B, FAM181B, FAM3B, FAM43B, FAT2, FAXC, FBLIM1, FBLN2, FBXO24, FCAMR, FCRL6, FETUB, FEV, FEZF1, FEZF2, FFAR4, FGD5, FGF1, FGF17, FGF19, FGF3, FGF4, FGF6, FGF8, FGFR2, FHAD1, FHL2, FIBCD1, FLNC, FMOD, FNDC1, FOXA2, FOXB1, FOXC2, FOXD2, FOXD3, FOXE1, FOXE3, FOXF2, FOXL1, FOXL2, FOXN4, FRMD4A, FRMPD1, FRRS1L, FSTL4, FXYD6, GABRD, GAD1, GAD2, GAL, GAL3ST4, GALNT15, GALNT18, GASK1A, GATA2, GATA4, GBX1, GCK, GCKR, GDF15, GDF6, GFAP, GFI1B, GFRA2, GHSR, GIP, GJA5, GJB3, GJC1, GJC3, GJD2, GLB1L3, GLDN, GLI2, GLIS1, GLP1R, GNG4, GNG8, GOLT1A, GOT1L1, GPA33, GPAM, GPR25, GPR26, GPR37L1, GPR4, GPR55, GPRC5A, GPRC5C, GPRIN2, GRAMD2A, GRAP2, GRHL2, GRIK3, GRIN2C, GSC2, GSG1L, GSX1, GSX2, GUCA1A, HABP2, HAND1, HAND2, HAP1, HAPLN2, HCN4, HELT, HEPACAM, HHATL, HIF3A, HJV, HLA-DOA, HLA-DQA2, HLA-G, HNF1B, HNF4A, HOATZ, HOXA9, HOXB13, HOXB2, HOXB3, HOXB5, HOXB6, HOXB8, HOXB9, HOXC10, HOXC11, HOXC12, HOXC13, HOXC4, HOXC5, HOXC6, HOXC8, HOXC9, HOXD10, HOXD11, HOXD12, HOXD3, HOXD4, HOXD8, HOXD9, HPCA, HPCAL4, HPSE2, HR, HRG, HS3ST2, HS3ST3A1, HS3ST4, HTR3A, HTR3B, HTRA1, HUNK, HYDIN, IGDCC3, IGDCC4, IGF2BP1, IGFBP1, IGFBP5, IGFBPL1, IGFL3, IGFN1, IGSF21, IHH, IL11, IL16, IL17B, IL17F, IL17RD, IL19, IL20, IL24, IL2RA, ILDR2, INHA, INS, INSRR, IP6K3, IRAG1, IRF6, IRX2, ITGA11, ITGA5, ITGA9, ITGB3, JAML, JPH2, JPH3, KALRN, KANK4, KAZN, KBTBD12, KCNA6, KCNA7, KCNAB1, KCNB1, KCNC1, KCNE1, KCNE3, KCNF1, KCNG1, KCNIP1, KCNJ10, KCNJ4, KCNJ6, KCNJ9, KCNK1, KCNK10, KCNK12, KCNK15, KCNK17, KCNK3, KCNK4, KCNMB1, KCNN1, KCNQ3, KCTD16, KIF5C, KIRREL1, KIRREL2, KISS1, KLHDC8A, KLHL29, KLRG2, KNCN, KRT19, KRT222, KRT23, KRT26, KRT27, KRT3, KRT32, KRT7, KRT71, KRT73, KRT74, KRT75, KRT76, KRT83, KRT84, KRT85, KRT86, KRT9, KRTAP12-1, KRTAP5-1, KRTAP5-10, KRTAP5-5, LAD1, LAMB3, LAMC2, LAYN, LBX1, LCE1A, LCE3C, LCE5A, LCNL1, LEMD1, LEP, LGI1, LGI3, LGR6, LHX2, LHX3, LHX4, LHX5, LILRB5, LIMS2, LIN28A, LMO2, LMOD1, LMX1A, LMX1B, LONRF2, LOXHD1, LOXL1, LPAR3, LPO, LRFN2, LRP4, LRRC10B, LRRC15, LRRC52, LRRC71, LRRFIP1, LRTM2, LY6K, MACROH2A2, MADCAM1, MAEL, MALL, MAML3, MAP6, MAPK4, MAPT, MARCHF10, MARCHF4, MAS1, MASP1, MAST1, MATN2, MCOLN3, MDFI, MEDAG, MEGF11, MEIS1, MEOX1, MGAT5B, MLN, MLPH, MLXIPL, MMP28, MOG, MOGAT3, MORN5, MOS, MOV10L1, MPPED1, MPPED2, MRPS22, MS4A13, MSI1, MSX2, MT1A, MT1B, MT1F, MT1G, MT3, MUC17, MUC21, MUC3A, MYBPH, MYCBPAP, MYH10, MYL10, MYO1E, MYO7B, MYOD1, MYOG, MYOM3, MYOZ3, NAT16, NCAN, NCR2, NDRG4, NEFH, NEFL, NELL1, NEUROD2, NEUROG1, NEUROG3, NFASC, NFATC2, NFIX, NGEF, NGF, NGFR, NHLH2, NKAIN1, NKX2-5, NKX2-6, NKX3-2, NKX6-1, NMNAT2, NNMT, NOS2, NOS3, NOVA2, NPAS1, NPAS2, NPFFR1, NPPB, NPPC, NPVF, NR2E1, NR2F1, NR2F2, NRARP, NRP2, NRXN2, NTN1, NTN4, NTNG2, NTRK1, NTSR1, NXN, NXPH1, NXPH2, NXPH4, OBSL1, OLFM1, OLIG2, OLIG3, ONECUT1, ONECUT3, OPALIN, OPCML, OPRD1, OPTC, OR2S2, OSBP2, OSR1, OSTM1, OTOP2, OTOP3, OTP, OTUD7A, OTX2, P2RX2, P4HA3, PADI3, PALM2AKAP2, PAMR1, PAPLN, PAPPA2, PAQR5, PAX2, PAX4, PAX6, PAX7, PCDH1, PCK1, PCOLCE2, PCSK6, PCSK9, PDE2A, PDE4C, PDE8B, PDGFB, PDPN, PDYN, PDZD2, PDZD7, PEAR1, PEBP4, PGLYRP3, PGLYRP4, PHACTR1, PHACTR3, PHF21B, PHLDB1, PHOX2A, PHOX2B, PHYHIP, PIANP, PIGR, PITX2, PKD2L1, PKNOX2, PKP1, PLA2G4D, PLA2G5, PLAAT5, PLAC9, PLAT, PLEKHA6, PLIN1, PLXNA4, PNMT, PNPLA1, PODN, POM121L2, POMC, POPDC3, POU2F3, POU3F1, POU4F3, PPARG, PPFIA4, PPP1R13L, PPP1R14C, PPP1R1A, PPP1R1B, PPP2R2C, PRAC1, PRDM13, PRDM6, PRELP, PRIMA1, PRMT8, PROK1, PROKR1, PROX1, PRPH, PRRT1, PRRT4, PRSS3, PSD, PSD2, PSMG4, PSORS1C1, PTGES, PTGFRN, PTGIS, PTH2, PTH2R, PTK2, PTK7, PTPN14, PTPN5, PTPRN, PVALB, PYY, RAB37, RAET1L, RAG1, RAMP1, RAP1GAP, RASD2, RASGRF1, RASSF10, RAX, RBP4, RBPJL, RBPMS, RBPMS2, RD3, REC114, REEP1, REG4, REN, RFX4, RGMA, RGS22, RGS4, RGS6, RGS8, RHBG, RHCG, RIIAD1, RIMS4, RIPK4, RNF182, RNF220, RNF222, RNF43, ROBO3, ROBO4, ROPN1, RORA, RSPO1, RTN4RL1, RTP1, RUNX1, RXRG, RYR3, S100A12, S1PR5, SACK1F, SACS, SALL1, SALL2, SALL3, SAMD14, SATB2, SBSPON, SCARA3, SCARA5, SCGB1D1, SCHIP1, SCN2B, SCN4B, SCN5A, SCOC, SCRT1, SCTR, SCUBE2, SDC3, SEC14L3, SEC14L4, SEMA5B, SERINC2, SERPINE1, SERTAD4, SEZ6, SEZ6L2, SFRP1, SFTPC, SH3PXD2B, SHANK2, SHC3, SHE, SHISA7, SHISAL1, SHOX2, SIM1, SIM2, SIX2, SIX3, SKOR1, SLAMF9, SLC12A5, SLC16A12, SLC17A7, SLC18A2, SLC1A2, SLC1A6, SLC22A3, SLC25A52, SLC26A4, SLC26A8, SLC26A9, SLC2A4, SLC30A2, SLC30A3, SLC32A1, SLC34A2, SLC35F3, SLC44A4, SLC5A1, SLC5A4, SLC60A1, SLC6A1, SLC6A17, SLC6A20, SLC6A3, SLC6A5, SLC6A7, SLC7A14, SLC8A2, SLCO2A1, SLCO2B1, SLIT1, SLIT3, SMAD6, SMO, SMTNL2, SNCB, SOBP, SORCS3, SOST, SOX13, SOX17, SOX2, SP6, SP7, SP8, SP9, SPATA3, SPATS1, SPEG, SPOCD1, SPOCK1, SPTBN4, SRCIN1, SRL, SRRM1, SRRM3, SST, ST6GALNAC1, ST6GALNAC2, ST8SIA2, STC2, STMN2, STMN4, STUM, SUSD4, SUSD5, SV2B, SVEP1, SVOP, SVOPL, SYCP2L, SYDE1, SYN3, SYNDIG1L, SYNPO, SYPL2, SYT13, SYT15, SYT2, SYT5, SYT6, SYT7, SYT9, TACC1, TACC2, TAFA4, TAL1, TBC1D16, TBKBP1, TBX15, TBX20, TBX3, TBX4, TBX5, TBXT, TCF15, TCF21, TCF7L1, TCHH, TCN1, TDRD10, TEAD2, TENM4, TFAP2A, TFAP2B, TGFBI, TGM7, THBS3, THBS4, THPO, THSD4, THY1, TIMP4, TINAGL1, TLCD3B, TLR5, TLX1, TLX2, TLX3, TMEM132E, TMEM151B, TMEM158, TMEM181, TMEM190, TMEM202, TMEM266, TMEM40, TMEM59L, TMEM92, TMPRSS13, TMPRSS2, TMPRSS6, TMT1B, TNFRSF8, TNK1, TNN, TNNI1, TNNT1, TNNT2, TNR, TNS4, TNXB, TPM1, TPRG1, TREML4, TRH, TRIM29, TRIM36, TRIM40, TRIM54, TRIM63, TRIM67, TRPM8, TRPV4, TTBK1, TTLL6, TULP1, UBXN10, ULBP2, UMODL1, UNC13A, UNC5A, UNC5B, UNC93A, UNCX, UPK2, URAD, USH1C, USP2, UST, VANGL2, VASH1, VAX1, VAX2, VGF, VIPR2, VMO1, VSTM2A, VSX1, VSX2, VWA2, VWA5B1, VWA5B2, VWF, WFDC2, WIPF3, WNK4, WNT3, WNT3A, WNT6, WNT7A, WNT7B, WNT9B, WSCD2, WWTR1, YBX2, ZBTB16, ZBTB8B, ZFHX3, ZIC2, ZIC4, ZIC5, ZNF365, ZNF385C, ZNF541, ZNF648, ZNF831
Column: oncotarget-07-6809-s002.xlsx-Genelist_patient-List_of_MM_common_H3K27me3_H3K4me3_and_bivalent_targets
Caption: the four patients, 5269 common genes enriched for H3K4me3, and 281 common bivalent genes (**Table S5**)

Genes (266): ABCG4, ABTB2, ADAMTS10, ADGRB2, ALDH1A3, ALX4, ANKRD30BL, ANKRD33B, ANKRD35, ARHGEF3, ARID3C, ASAP2, ASIC1, ATOH8, ATP6V1C2, B3GAT2, BACE1, BAHCC1, BDNF, BHLHE22, BMAL2, BMI1, BMPR1B, BTG4, C2orf72, CA14, CACNA1C, CBR3, CCDC170, CCM2L, CCNO, CDCP1, CHN2, CNR1, COXFA4L2, CYS1, DCHS1, DHX32, DLGAP3, DLL1, DLL3, DLL4, DLX1, DLX2, DLX4, DLX5, DMRT2, DNAI3, DOK1, DST, DUSP4, DYSF, EDARADD, EFNA1, EFNA3, EFR3B, ELOVL2, EPAS1, EPOP, ERICH5, EYA4, FAM110D, FAM131B, FAM149A, FAM20A, FAM81A, FANK1, FEZ1, FGF8, FGFR1, FGR, FHDC1, FJX1, FOXC1, FOXD3, FOXL2NB, FOXP4, FOXQ1, FRAS1, FSTL1, GAD1, GATA3, GBX1, GIPC2, GJC1, GNAQ, GNG12, GNG4, GPR27, GRM8, GXYLT2, HAND2, HEG1, HES1, HEY1, HIVEP3, HJV, HLX, HMGA2, HMX3, HOMER1, HOXA11, HOXA13, HOXA4, HOXA9, HOXB4, HOXB7, HOXB8, HOXC9, HSD11B2, HUNK, ID2, IGF2BP2, IGF2BP3, IGFBP3, IL20RA, ILDR2, INSM1, IRAK3, ISL2, ITGA9, KCNQ3, KIAA1614, KIF26B, KIRREL1, KLHL35, LAG3, LBX2, LEF1, LHX2, LHX4, LHX9, LMNA, LMO2, LMOD1, LMTK3, LRP4, LRRC73, LST1, MACF1, MECOM, MEIS1, METTL26, MGLL, MPPED2, MSC, MTCL1, MUC3A, MYCL, MYO1E, NBPF15, NECTIN1, NECTIN2, NEURL1, NEUROD1, NEUROG2, NKAIN2, NKX3-2, NOG, NPR1, NR2F1, NR5A2, NRN1, NRP1, NRP2, NTRK1, NXPH4, OCA2, OLIG1, ONECUT1, OSR1, OTX1, PAQR9, PAX6, PCDH1, PCDH8, PCOLCE2, PCP4L1, PDE4A, PDE4DIP, PDE8B, PDGFRA, PGBD5, PHACTR2, PKNOX2, PLEKHO1, PODXL, POU3F2, PPEF2, PPM1E, PRICKLE4, PSD, PTH1R, PTMS, PTPRU, RAB34, RASGRF2, RASSF5, RBM20, RBPMS, RBPMS2, REEP1, RFTN1, RGS10, RGS20, RIPOR2, RNF152, RNF220, RSRC1, RTBDN, RUNX2, SATB1, SATB2, SCHIP1, SEC22B, SEMA5B, SEMA7A, SENP5, SERPINE2, SGMS2, SGPP2, SHISA8, SHMT2, SHOX2, SKAP1, SLC22A23, SLC30A3, SMAD1, SMAD6, SMAD9, SMARCD3, SNX16, SOBP, SORL1, SOWAHA, SOX2, SP5, SP9, SPAG6, SPATA20, SPTSSB, STUM, SV2B, TBR1, TCF21, TFAP2A, THBS3, THRB, TMEFF2, TMEM108, TMEM151B, TMEM158, TMEM98, TNIK, TOX, TSLP, TUBB6, TWIST1, UNC45B, UST, VANGL1, VANGL2, VGLL2, WNT10A, ZFHX4, ZIC1
Column: oncotarget-07-6809-s002.xlsx-Genelist_patient-Unnamed_2
Caption: the four patients, 5269 common genes enriched for H3K4me3, and 281 common bivalent genes (**Table S5**)

Paper: PMC4872750
